Paper: PMC3507887
Source: Rummagene, which extracts columns of genes from supplementary tables. Genes are given as human symbols even where the study used another organism, and not in the table's order.

Column: pone.0048398.s007.xls-Sheet0-Potential_biomarkers_for_cardiovascular_diseases_selected_by_IPA_from_the_list_of_DOX-induced_SDRG
Caption: coronary artery disease, hypertension and cardiac hypertrophy within the SDRG dataset produced 188 molecules (**Table S6**)  Potential biomarkers of cardiovascular disorders and diseases within the SDRG dataset identified by IPA. (XLS)  Click here for additional data file
Genes (184): MLYCD, APOE, GPX3, SCOC, TXN2, PDHA1, RAB2A, ENPP1, GSTO1, DAG1, MAPK3, MUS81, PPP3CA, PFN1, MAP4K3, ADAM17, SMARCB1, ACADM, PARP1, TGFB2, ETS1, ADORA2A, DLD, PPID, CTSC, CD1D, FLI1, PDPK1, PIM3, FLNA, NAMPT, CBR1, PRKAG2, PRKCH, KLF2, HIF1A, PRKCD, CXCL16, HPSE, IRF3, S100A8, DVL1, NBN, NDUFV1, GYPC, SURF1, MAP2K6, ACAT1, ITGB1, PTEN, DICER1, VWF, UBE4B, TMEM43, MAPKAPK2, USF1, KLF4, ACADVL, MAP2K2, CABIN1, DYRK1A, MDM2, SOD1, PLA2G6, MAP3K5, RCSD1, CCND1, RAF1, PELP1, DDIT3, MAP2K1, TUBG1, RASA1, PPP3CB, RAB1A, VHL, IKBKB, STAT1, JUND, FHL2, GLO1, STAT3, GLRX3, BMPR2, SP110, IFNGR1, RPS6KB1, MRTFA, MAPK14, NDUFAF5, NR1H2, CLU, CASP1, ARAF, SREBF1, ATF4, GBE1, RARB, S100A9, MAPK1, CNP, TSC2, CD68, APP, LTBP1, SLC37A4, HHEX, PPP2CA, STIM1, SPHK2, EIF4H, DNAJC3, STK39, KLF6, SLC9A1, CYB5R4, PNPLA2, AIFM1, PCNA, TOR2A, CTNNB1, ECE1, ZFP36, GSTM5, ANXA2, PER1, CTNNBL1, FOS, EGR1, PRKCE, PPIF, CD47, NDUFS7, ABL1, TFAM, ATP1A1, NT5E, HDAC3, PBX3, JUP, BECN1, NOTCH1, SOX4, EEF1D, CTNNA1, GADD45A, ATP2A2, SLC27A1, SLC25A4, LY6E, GCLC, DUSP1, AKAP9, ARHGDIA, SMTN, TXNIP, PLXND1, AKT1, MFGE8, COX15, NFE2L2, ARHGEF1, PDE4B, JUNB, MIF, VIM, EHD4, FN1, IGF2R, SUPV3L1, NDUFS3, GSK3B, JAK2, PRNP, SMAD2, HFE, CTSV, MAPK7, NAB1, HDAC5, RB1CC1, RELA, LPIN1, SOD2
